Paper: PMC11925453
Gene lists read by software from the paper's tables and supplementary files (Rummagene). Names were converted to human gene symbols, whatever the organism studied; row order is not kept.

Column: elife-94169.nxml-Table_2-Gene_name; elife-94169-table2-data1.docx-0-Gene_Name
Genes (9): ATP6V1H ATP6AP1 ATP6V0A1 ATP6V0E1 ATP6V0D1 ATP6V1A ATP6V1B2 ATP6V1E2 ATP6V1C1
